Gene lists read by software from the paper's tables and supplementary files (Rummagene). Names were converted to human gene symbols, whatever the organism studied; row order is not kept.

Genes (7): C8A, C8B, CFH, COL4A3, NPHP4, PAX2, PKD2
Column: main.nxml-Table_1-Gene

Genes (6): C8A, CFH, NPHP4, PAX2, PKD2, SLC37A4
Column: mmc1.pdf-4-Unnamed_1

Paper: PMC12034871
